Paper: PMC10849765
Gene lists read by software from the paper's tables and supplementary files (Rummagene). Names were converted to human gene symbols, whatever the organism studied; row order is not kept.

Column: jci-134-173299-s132.xlsx-table_S6_DEGs_AEP_DDX3X-Supplementary_Table_6_Differentially_expressed_genes_regulated_by_AEP_and_tDDX3X
Genes (26): FAM180A, ELAVL2, TAGLN3, CNKSR2, U2AF1, HMCN2, TMSB15A, TMEM156, GOLGA8F, H4C15, SERTM2, KIAA0040, GLDC, KHK, ESM1, PDE3B, RORB, LHX2, NMU, MMEL1, GLB1L3, PKN3, BRME1, COL17A1, PITPNC1, SLCO4A1

Column: jci-134-173299-s132.xlsx-table_S6_DEGs_AEP_DDX3X-Unnamed_9
Genes (86): CORO2A, CD300C, ALDH2, IGFBP4, GIPC3, CACNA1E, SHC2, AIF1L, EBI3, ABCC2, ALS2CL, SLC2A14, G0S2, ELFN2, ADAMTS14, IRX6, LBP, B3GALT1, SFRP2, LMOD1, CALHM3, HSPG2, PHOSPHO1, BEAN1, MYO15A, GYPC, PLAAT4, ATP1A2, ACP5, SLC12A5, CYP4F11, LMTK3, SNAI1, LFNG, SGK2, FCRLA, CD33, ERV3-1, NOL4L, TNFRSF9, TRIM54, CSF2, ARHGAP40, TSPAN32, KCNE3, MMP9, CRISPLD2, SULT1A1, ABCC3, PDE1C, PCDHB6, NEBL, PLXND1, ZNF423, RARRES2, RRAD, PTPRQ, P2RX6, PLXDC1, SLC6A12, ALPK3, UPB1, ITGA11, FGF18, ABAT, NTN5, BIRC3, PDE4A, IGDCC4, FBXW10B, LDB3, JAKMIP3, ADAMTS7, ROR1, TRIM29, SYT7, SLCO2B1, AKR1B15, SGCG, TMEM229B, JCAD, SESN3, TMEM119, NCKAP1L, EXTL1, CYP2E1

Column: jci-134-173299-s132.xlsx-table_S7_AS_events_AEP_DDX3X-Supplementary_Table_7_Alternative_splicing_events_regulated_by_AEP_and_tDDX3X
Genes (379): SASH1, SMPDL3A, SHC3, VMP1, EDIL3, NUP214, SOAT1, RPL10, DRC10, TUBB6, PPOX, HYCC1, HTD2, L3MBTL4, MELK, CENPS-CORT, SVIL, RELCH, VNN2, OGFOD3, PPIL2, KIF27, NTNG1, RAB4A, ZHX3, DGKG, MPRIP, NAE1, DROSHA, MIS18BP1, ABCD4, COL27A1, ZBTB37, DGKQ, MPDZ, FAM234A, COX5A, ATXN2, CDH7, C12orf60, LYSMD4, ARHGAP26, PDLIM5, C5, ZNF621, FBXO9, UBE3B, CDH13, RPS24, LACC1, PLEKHG4, EGLN1, MLLT10, CAST, OTUD6B, FBXL13, CCM2, ZNF532, SPOCD1, SEC16A, GORAB, EPB41, PIGN, RACGAP1, ASB7, FAM180A, WDR90, KANK1, SETD5, GOLGA4, DCLRE1C, P4HA2, PKD1L2, CARF, TBL1X, RALGDS, CAMKK2, TRIQK, ATP2C1, PGLS, ITGB1BP1, DCLK1, SCAP, DLG1, STK4, TRAPPC2, ATG7, TMEM161A, SEPTIN11, GK, G3BP2, MLPH, CORO7, LIMK2, ADRM1, NIPA2, CCNI, AK2, KLHL5, LDAH, MADD, USP13, BHMT2, NDUFAF6, GUCD1, NRDC, GTF2H2C, IMPDH2, POFUT2, SLC25A29, CENPE, ABI1, RUSC2, MBNL1, VPS9D1, TENM3, CAPRIN2, HUWE1, MTMR3, FLOT1, MEF2C, SCYL3, FASTK, SYNE1, TESK2, CCT8, KHDRBS1, ECHDC1, SAXO2, GALNT9, TTLL4, PROCA1, GOLGA1, TCFL5, HAUS1, SETD6, OSBPL9, CASP8, ITM2C, ABCC2, R3HDM2, ZDHHC16, SLC38A7, FAM222B, MYG1, SUPT3H, IBTK, PLD6, MAFG, EVC, RBM18, MAP2, CEP350, TFAM, PABIR2, SECISBP2, FBRSL1, FLYWCH1, BRCC3, RUNDC3B, SLC52A2, ECSIT, BRD8, PAM, COL6A3, GIGYF1, TNK2, ZCWPW2, SENP5, RBM23, RCBTB1, MEIS2, FAM3A, IL17RC, TMEM129, GULP1, FUZ, ARIH2, ENTPD5, IGF2BP2, RNF8, MED13, ACOT7, DOT1L, GPATCH2, PLXNB2, POU2F2, C2CD2L, NUDT2, PCNX1, HELQ, NIPAL3, YAP1, PPFIBP1, NOL3, IDH3G, TPM1, FKBP2, BUD23, PANK3, PSAP, LRRFIP2, TECPR1, VAX2, CCDC77, CDAN1, RASSF8, G2E3, YTHDF3, DDX6, NUDT17, ATP13A2, SSH2, SLC4A7, RNF170, RBPJ, PER2, GPR137, CA12, SUCO, G6PD, CADPS, NFASC, DCAF5, PDP2, LMBR1, CBFB, SPATA6, NF2, LMBR1L, CAPG, SLC9A5, BDNF, RIBC1, DDX11, BAX, FAT1, SPAG1, FUT8, CIC, PDGFC, ZDHHC6, INIP, ABCC1, SNUPN, PXK, SEC23B, SRGAP2, ACTMAP, SLC4A3, CCDC74A, YBEY, ANKS3, MYEF2, PRDM2, MME, FGFR1, TMTC4, WDR62, BPTF, DNAAF9, TARBP2, LSM12, JARID2, NAA25, USP54, TRDMT1, AKAP9, ACOT9, CCDC163, HDLBP, MPND, GABPB2, SOS1, ABI3BP, SFXN4, PI4KB, COPG1, CCDC18, PLOD2, NCOR2, WDR19, TSLIG1, CYB561D1, MIF4GD, SLC35A3, MON2, FAM228B, TRIP4, LRRC27, LRPPRC, UBE2E2, ATXN7, DUS2, IRF3, SMIM29, POU6F1, XYLB, RAB3GAP1, TNC, ZFYVE16, CLIP1, PIF1, PRX, LRRCC1, CD163L1, CARMIL2, KBTBD4, PACRGL, ZNF311, XPO1, SEC13, CCDC88A, RPS2, ARRB1, GYG1, BACE1, TANC1, D2HGDH, PIAS2, SMG1, STARD4, CEP44, RIN2, FANCI, KIAA1217, DOCK7, PSMD6, DPH7, PRPSAP2, ARMC10, RBCK1, ZMYM5, CSGALNACT2, RAD51D, TATDN1, TAF1C, NEDD4L, MEMO1, RFC2, ZCCHC7, TMCO4, HERPUD2, KIAA1191, STK33, ATXN2L, MEI1, RGL2, IFTAP, C16orf46, ZNF688, DUSP5, C4orf33, POLR3E, WNK1, ZNF41, PTAR1, CDK5RAP2, KDM3A, ELP6, CLSPN, CEP250, NAA35, MSI2, AFMID, ACER3, SLC7A6OS, PHRF1, POLL, POC5, CLSTN1, ITGA10, UAP1, DDB2, SLC71A2, ULK3, PPIL3, NCOA3, FBXL6

Column: jci-134-173299-s132.xlsx-table_S7_AS_events_AEP_DDX3X-Unnamed_4
Genes (327): COMMD4, B9D1, CCT6B, ELOC, HILPDA, SLC27A1, SEC16A, TMEM116, TECPR2, PGPEP1, CCDC91, MECP2, KRIT1, TAF1C, WDR20, PEAK1, NTMT1, TPM2, UBE4B, MBD1, NPAS1, MTIF3, ZSWIM9, GJC1, PDGFC, RHBDD1, IL15RA, CLOCK, PID1, PXN, TBC1D5, MRPL35, C6orf136, MICOS10-NBL1, ACAD8, UBE2G1, TBC1D17, LRRFIP1, PLCE1, MAPK9, RACGAP1, FST, CDH13, PKM, ZGRF1, ANXA2, CCDC66, DNM1, SFI1, DNAAF4, EIF4G3, ZHX3, MRPL55, ATXN2L, RER1, CCDC150, SEC13, INIP, FLNB, INSYN2A, CREM, SPG21, BOLA2-SMG1P6, TYK2, CUX1, GIPR, SREK1, PSMD6, ADAM22, TARBP2, CTTN, TBC1D19, PHF21A, ZNF687, GNE, RCBTB1, TRIP12, C2CD3, MTHFSD, DGKA, SSBP3, THUMPD3, ZNF133, BCS1L, FHAD1, UCK1, ZNF7, UBR4, HSCB, PHYKPL, KRABD3, HDAC3, ARHGAP31, NCOA6, ACTMAP, CCDC169, ZSCAN16, BROX, TRIM13, B4GALNT1, BCL11B, POLK, TRIOBP, KIFC3, GPR85, TCFL5, PRSS23, CFAP69, GATAD2A, CBFA2T2, HIBCH, SHLD2, SUPT20H, RNF8, ZNF79, EDA2R, MYO18A, ING3, UROS, CAST, C2orf42, SFSWAP, MBNL1, TNRC18, PTPA, ZNF550, BKGD, ZNF778, RIMKLB, CNTLN, CCDC171, GRTP1, WDR90, SETD5, TRIQK, LTBP4, PPFIA4, CD163L1, MACROH2A1, PPP6R3, TNC, SH3BGRL, DHRS3, KLHL22, PPP1R15B, RNF24, JMJD1C, BAG6, NRIP1, DGKG, DPY19L3, ENKD1, PLA2G4C, TMEM161B, NEK10, CTNNBIP1, MYO1B, GRB10, XPO6, NIPA2, NDUFAF6, GABPB2, SMARCC2, CTBP1, LRRC23, RNF175, SLC25A45, GTF3C2, AIG1, AURKA, CD44, MTRFR, DRC10, PLEC, NPRL3, SPIRE1, AKR1A1, AFMID, NFASC, KIAA0586, HEATR5B, PLS3, TDP1, EPS8L2, GTF2I, IP6K2, ZNF45, COQ8B, SGCE, PDLIM5, SNUPN, RCOR3, FANCL, SLMAP, SLC29A2, COL6A3, PATZ1, SYTL2, ATP8B3, ALDH3B1, LRRFIP2, IMMP1L, CCNI, CLDND1, ALKBH6, ANXA8, TRPT1, BAIAP2, WDR31, NTAN1, RAB28, SLC25A30, RAD54B, CTDSPL, SLC43A3, PRC1, PPM1A, SPATA18, NCOR1, UBE2J2, PLSCR3, C2orf76, MTRF1, WDFY3, ZNF532, CDK10, HYI, TTC38, FNDC4, CFAP91, GOSR2, PPARD, FCHSD1, CTBP2, CRAMP1, RNF20, KIF9, NUMB, TPCN2, FBXO38, INPP5B, TPST1, LPXN, FUZ, AACS, MGME1, MBOAT2, NSFL1C, ZNF16, SPAG16, PPP1R12C, TRMT2A, ANKRD26, RPL6, POLR1H, CYFIP1, NPIPB2, ATP5F1C, MGLL, BAZ2B, R3HDM2, SUN1, ATG12, TBPL1, PPRC1, NUMA1, OAS1, LYRM1, WDR27, HIP1R, NUP54, GLIS3, STING1, PPDPF, HLA-DQB1, DOCK2, IRF3, ZNF691, RHOQ, ZBTB41, QTGAL, IFT81, DMKN, ANKRD29, PRPF40B, APTX, SMC5, MTHFR, ATOX1, ARHGEF10L, RAB23, NT5C2, ODAD4, ZNF438, DZIP1L, PRPSAP2, RPUSD3, PRDM10, TGIF1, SCAF11, LAS1L, RPTOR, MYLK, SMPD1, HPS4, ARNT, SLC25A26, TSEN15, ACSL1, PPP4R3B, IL1R1, TCF25, MAP3K7CL, ABCD4, MYO1D, GIGYF2, FKTN, HLA-F, PSME3IP1, AIMP1, MACROD1, ZP3, NCOA4, ASAH2B, DHPS, UBE2Q2, CRYM

Column: jci-134-173299-s132.xlsx-table_S7_AS_events_AEP_DDX3X-Unnamed_8
Genes (51): PPAN, METTL21A, ARRDC1, PEX5, CCDC74A, MIEF1, SSH2, SLC52A2, CARMIL2, RMP64, WDR90, PHRF1, CYB561D1, ACSL4, ZNF232, CHMP7, TPRA1, TATDN3, POGLUT1, RBM18, PSPH, SRSF11, PSRC1, MAP2, LRTOMT, TARBP2, DOT1L, METTL23, C16orf86, TTLL4, TASOR2, LRRC14, ZBTB35, SEC23B, BPTF, MEF2C, TAF1C, RASSF8, BRD8, CEP95, CDCA3, ZNF561, ABCC5, RPL10, TCTN3, POLR1H, IFFO1, ARHGAP23, TNK2, MBD1, MRPL55

Column: jci-134-173299-s132.xlsx-table_S7_AS_events_AEP_DDX3X-Unnamed_12
Genes (43): MAP3K7, RACGAP1, RNF175, WDR13, AP2S1, WWC1, SH3BP5L, MKS1, NPAS1, PCNX3, MYADM, MTA1, RIMKLB, PTMS, KLHL22, POLQ, BOLA2-SMG1P6, CDC37, UCK1, PBLD, FHIT, KIAA1143, IFI27L1, FKTN, GABPB2, ARHGAP31, LAS1L, CNTLN, RNF8, COX11, FST, ZSCAN16, SUN1, SETD5, IL1R1, PPP6R3, PPDPF, ZNF133, SUPT20H, PRPF40B, PLSCR3, SKIL, CYFIP1

Column: jci-134-173299-s132.xlsx-table_S7_AS_events_AEP_DDX3X-Unnamed_16
Genes (37): TSEN15, ABCD4, SETD9, RBM39, CARD8, NMRK1, MFSD11, CSF3, TANC1, SCN9A, FSIP1, HTD2, AIMP1, SAFB2, ATP13A2, ACTMAP, TRNT1, FHAD1, FSD1, ZDHHC3, RABL2B, MME, FUZ, GORASP1, WDR62, PPIL2, VTI1A, CYB5D2, CCDC17, DGKQ, ZNF532, RACGAP1, STAU2, SLC38A1, ZNF160, TFAM, ANAPC10

Column: jci-134-173299-s132.xlsx-table_S7_AS_events_AEP_DDX3X-Unnamed_20
Genes (48): SLC35F5, LRRC32, DRC4, HYI, FBXO38, ZNF641, LYSMD4, PLEKHA2, TMEM234, TRMT2A, SMARCC2, SENP6, PRDM10, SLFN11, CDK5RAP1, SSH1, JMJD1C, KRIT1, ZNF397, NLE1, HILPDA, PODNL1, CPEB1, C2orf68, ZNF652, SNUPN, HIKESHI, MGME1, BICD1, NTMT1, EXO5, SIGIRR, ZHX3, XRRA1, NIN, SFSWAP, FBXW2, ZNF16, TMEM161B, EDA2R, LTAP1, POFUT2, TADA2A, AHCY, RACGAP1, TRIM13, TAF1A, PHYKPL

Column: jci-134-173299-s132.xlsx-table_S7_AS_events_AEP_DDX3X-Unnamed_24
Genes (19): POLR1H, NOL8, GOLGA8B, ZDHHC21, TMCO6, GPX1, SREBF1, METTL23, CHMP7, PPIA, MFSD11, CCDC17, SAFB2, RBM39, ULK3, TUBG2, GAB3, ZBTB21, USP21

Column: jci-134-173299-s132.xlsx-table_S7_AS_events_AEP_DDX3X-Unnamed_28
Genes (11): KLHDC3, ZDHHC21, PAQR6, FRMD5, PHYKPL, TRIM13, XRRA1, GPR135, CAMKK1, POFUT2, RIMKLB

Column: jci-134-173299-s132.xlsx-table_S10_MS_IP_ARRB1-Unnamed_2
Genes (295): AP2B1, GSS, GGCT, ACTB, WDR81, KRT78, LUZP1, MDH1, MAP4, PSAP, CSF2RB, KRT34, MYO1B, LYPLA1, RPL9, RPL24, EVPL, RPS11, CPE, IDE, RPS27A, HSPA1B, PPL, RPL7, SPRR2E, CANX, SPRR1B, HNRNPU, HNRNPM, CCDC178, OGN, CFL1, SRP14, RPL23, RPS7, RPS25, CLU, SLURP2, NEU2, PABPC4, RHOT2, KRT5, KRT10, SERPINB12, TALDO1, GSN, PFKP, FLG, NOTCH3, IQGAP1, SH3BGRL3, UBA1, GRN, NPM1, IPO5, PCMT1, MYL11, RPL35A, SEMG2, SEPTIN2, ACTN4, CAPZA2, ARRB1, MYO1C, DBN1, C5, CST4, PPIA, COL2A1, RPS3A, RACK1, CLTA, DKC1, CALML3, LGALS1, ALDH3A1, RPS14, RAN, RPS27L, PHB2, HNRNPH1, RPL38, MPRIP, RPS10, GRHPR, CHCHD3, RPS4X, SPECC1, SNRPD1, EIF4A3, COL12A1, SOD1, ZG16B, WDR1, ASAH1, LDHB, HNRNPA2B1, ARG1, SRRM1, SSR1, KLHL22, GGH, ALYREF, NONO, ITPR3, TCOF1, MYO1D, MCM6, CRYBG1, LACRT, ACAN, APOA1, HNRNPA1, SPRR4, GAPDH, PHGDH, PRKDC, F9, KRT13, DCN, SERPINA12, TPM2, ARPC5L, DNAH2, CST6, CALD1, DDX20, KRT1, RPL22, LMNB1, TFG, PAICS, SERPINB7, VCP, GART, RPS17, KRT14, SIPA1, DSTN, ANXA5, DYNC1H1, AMBN, MYL1, YWHAB, APOA4, PARK7, TAGLN2, MYBPH, MYH7, FABP5, KRT19, KRT12, C4B, KRT9, PKP1, HDGFL2, RPLP0, COX5A, RPL31, MAL2, RPL35, CSRP1, MT-CO2, EZR, DHX9, KRT17, MYH9, VIM, YWHAZ, GM2A, RTN4, CTSD, ALOX12B, SVIL, RPL23A, AAGAB, SET, RPL11, SPECC1L, TGM3, PFN1, NOLC1, RPL30, PSMB3, HNRNPL, HSP90B1, EIF3G, LYZ, CLTC, DDX39B, TPM3, PSMA4, MYL6, PYGB, AKR1B1, FUS, DDX5, LAMP2, GTF2I, VAMP2, RPS12, SEC11A, PCBP1, LAMP1, KRT23, PKM, LTF, VDAC2, SERPINB8, PSMD1, SEPTIN8, TCP1, RPL28, GFAP, GNS, H1-4, COPB1, FBL, ECM1, PSMA7, SPTBN1, RPS15, ITGB1, AKR1C3, MT1X, RPL12, CAPZA1, HSPD1, AMY1C, SNU13, AP2A2, IGK, ACTN1, PSME4, TUBB6, TKT, PIGR, NUCLEOLIN, RPL8, CASP14, GNB4, COL1A1, LIMA1, SPRR2D, C6, TSN, RPS19, PDIA3, EIF5AL1, RAB7A, POF1B, RPS2, RPLP1, COL6A2, JCHAIN, RPL14, RPL15, ACAT1, FBLN5, RPS5, RPL18, ARHGEF2, SNRPG, HNRNPD, DSP, PCBP2, RPS13, COX6C, PON3, AHCY, AP3B1, RPL27, DST, MYO5A, TPM4, RPL17, CALU, LONP1, NOP56, MDH2, HSD17B4, LMNA, EPDR1, HBB, TUBB4B, PLEC, PSMB2, PRDX4, ACTG1, FAU, RPS20, RAB2B, YWHAQ, SMU1, CST3
